Gene lists read by software from the paper's tables and supplementary files (Rummagene). Names were converted to human gene symbols, whatever the organism studied; row order is not kept.

Genes (426): CDC50B, SPTLC3, ELMO3, TSPAN12, PIERCE2, IL19, HMGCR, SLC44A2, TMEM92, GLRX, BIK, FUT3, C6orf58, CHMP4C, SCAND3, ALDH2, ATP7B, CLDN4, DHRS13, SERPINB4, RIPK3, ITGA3, PRSS8, TPD52L1, SLC35C1, MFAP3L, MEGF11, KCNK13, MTHFD1L, UPK1B, MOAP1, JUP, SH2D4A, SNTG2, SERPINB8, ACSL3, COL22A1, CSRNP1, ZDHHC12, CDA, JHY, MKRN1, SIRAL2, RBM47, TTC9, DSP, PHAF1, PSEN1, MT1M, TC2N, KCNK1, SLC45A2, LRRC8E, ZNF28, BMP8B, CDS1, MISP, TMEM50A, MFHAS1, POPDC3, GFRA4, MMP1, ATP9A, TUFT1, ERBB3, LDHA, RUNDC1, CMTM7, POPDC1, EPB41L4B, LPAR2, MKNK2, NT5E, TNFRSF10A, DHCR24, SLC4A4, LBP, SGK1, EPHA2, LMO7, CYB5A, TMPRSS4, F11R, PODXL, NSG1, ABCA3, RIPK4, SPINT1, PLAAT3, TLE1, ITGA6, SACK1F, OVOL1, SLC1A4, PROSER2, MPZL3, ABCG1, TP53INP1, SINHCAF, SHROOM3, MET, TRIM7, ZNF185, MAPK13, TGIF1, GLIS3, RRP15, PDZD4, B4GALT4, LNX2, ETS2, CDKN1A, AGTRAP, GRAPL, UGT2B11, SERINC5, RGS6, FAM3C, COBL, MSLN, OR7C2, CRB3, MBTPS1, DDR1, ST6GAL1, BTG2, VSIG2, TMBIM1, SLC44A3, FZD5, DOP1A, SLC11A2, FRMD4B, KRT18, MT1HL1, DOP1B, FUT2, TMEM62, ZDHHC2, BCL2A1, HDAC11, GPT2, OVOL2, DYNLT3, FAM149A, ARHGEF16, B3GNT2, SCNN1A, ARL9, ANXA3, SERPINB3, IRX5, TMEM170A, FTHL17, FRK, CAMSAP3, SLC35F2, CNNM4, LURAP1L, HAL, HSD17B2, CLDN7, CDCP1, ENPP4, TMC5, SCN5A, PSAT1, ABHD17C, GPRC5C, PTPRF, TLCD1, S100P, ADM, C15orf62, ZNF254, IRF6, STK32C, ZNF888, RNF186, DCAF5, NR1D2, KIAA0040, EFNA1, DIPK1B, MT1X, SRD5A3, PCDH1, ZG16B, IL4R, OCA2, HEY1, C12orf60, SLCO1A2, S100A10, NET1, LRIG1, BKGD, PHLDA1, ZFAND6, PAQR4, GALP, ISG20, TWF2, PFKP, PPP2R2C, STX18, TMOD1, FGFRL1, PPP1R26, MANSC1, C1orf116, NEBL, SIK1, RASD1, GALR2, SLC60A1, OR1L6, TJP3, FXYD3, ZNF528, YIF1B, KLF15, CNKSR3, SLC49A4, CMPK1, AHR, HMGA1, PERP, CNDP2, COL17A1, TOP6BL, AGFG2, ITGA2, RPL27A, CA8, RNASE4, LLGL2, GALNT4, CELSR2, NTNG2, SCNN1B, ATP8B1, HES2, TOB1, PHLPP1, CRISP2, GAL3ST1, OR6Q1, NUS1, BSPRY, GCNT3, TMPRSS13, SOX7, SACK1H, SLC16A3, CXCL13, TMTC2, DBNDD1, ZNF79, CRYM, FHDC1, FGFR2, ATP13A2, MFSD6, MYO5B, CLEC4E, DSG2, ACBD5, TMEM154, HNF1B, PYY, SLC30A2, TSPAN1, LRRC3, IKZF5, PPARG, SEMA4B, FGF18, HOXB2, GRB7, SDCBP2, KRT8, C4BPA, PTP4A1, RBP7, F2RL1, ANKRD42, BCR, CD200, TMEM245, RNASET2, C3orf52, FRMD3, ARG2, SHB, RETREG1, BCO1, FZD9, CLDN5, CMTM8, MTHFS, TRPM8, STBD1, THRB, INAVA, CD9, MT1F, SLCO4A1, PKNOX2, IER3, SLC44A4, ARHGEF5, CEACAM1, SMAD9, ACP4, DNAJC6, GPR180, TP53TG3, HOXB7, MSMO1, TOR4A, CDC50A, TLCD3A, PKP3, CEMIP2, SFTPD, GAST, TMEM61, ABHD11, SYNDIG1, LAMB3, RHPN2, HOXB6, PTPRK, SLAIN1, SDC4, ATP2B1, MAPK14, CXADR, ATP2C1, PIGZ, EPB41L5, ZNF320, RETSAT, C9orf152, CWH43, IL20RA, LIMK2, ATP1A1, PITPNM3, PLLP, SERINC2, SLC30A1, CTSZ, KDF1, PCSK6, SLC27A4, CRISP3, SOD2, NIBAN2, GRHL2, CTNNAL1, CYB5B, TRNP1, TMEM164, CTSV, MARVELD3, SH3BGRL2, PIGN, MAL2, ACP3, BLNK, SLC7A5, CLDN3, SIX1, AK4, ANG, LRP11, SHTN1, AGPAT2, DSC2, HMGCLL1, NBPF6, MOCOS, TADA2A, GABRP, SCGB2A2, KIF16B, PSTK, RASSF7, SGPP2, GJB1, ATG9A, PRXL2A, RAB25, PLPP2, STXBP2, IL6, FBXL16, RASA4, XK, SIX4, TMC4, ELOVL1, PLCB1, ELF3, AKAP19, SPEF2, ATP1A4, RPF2, TEF, LRATD1, TMEM253, CANT1, FAM107B, ANKRD22, EOGT, ANXA2, PCK1, CRYZ, SPINT2, ARID5B, HACD2, PKP2, KLF5, MAOA
Column: pone.0157696.s004.xlsx-Supplemental_Table_2-Down-regulated_genes
Caption: are either up- or down-regulated (641 genes with 1.5 fold cut-off values) in RIFE (**S3 Table**)  The list of up- and down-regulated mRNAs in the endometrium of patients with RIF.(XLSX)  Click here for additional data file

Genes (135): COL5A1, SGO1, INHBA, TNFRSF18, PLK1, TSSK6, KRT34, H3C15, HCST, BCO2, TMC8, WNT11, PRKACB, KMT5C, TIMP3, IPCEF1, STMN1, OR10H2, RDM1, RIPPLY3, SERPINE2, OLFML2B, STAT4, CCDC15, ANKRD44, FOLR1, LRRIQ3, YTHDC1, ZGRF1, KALRN, CRYBG2, KRT71, MAMDC2, TMOD2, DHRS2, PTPN7, SLC2A14, CXorf65, VWA3A, NEK2, CHN2, P4HA3, TROAP, ARHGAP11B, CLSPN, COTL1, BAMBI, INHBE, CRHR1, PRSS23, ST3GAL5, PTPRC, SHISAL1, PTPRCAP, FOSB, NHLH2, TTN, TOX2, NEB, MYO1F, RAB26, TBC1D10C, TTLL7, SOD3, PTPRN2, PTPN22, TBC1D31, ACSM5, APOC1, GAS1, KLRB1, CLEC3B, BRD7, GOLGA8O, C1QTNF5, GIPC3, SMN1, ADORA3, PLD1, MKI67, GOLGA8A, RCN3, UBE2C, RAC2, GZMH, TMC6, KNL1, PSTPIP1, GRK1, LRRC72, SH2D1B, ARHGAP22, SHC3, CPZ, TOGARAM2, C11orf21, CSDC2, ATG16L2, ULK4, MCTP2, IKZF1, WIPF1, FOLR3, C1QTNF6, CRYGN, SH2D2A, JPH2, H3C2, PCDH20, TG, RASAL3, TBX21, ADAM8, SNAP91, GPNMB, EFHD1, SPRY4, TACC3, MMP24, LMOD1, NAALAD2, FGF7, GNG4, CD244, GBGT1, IGFBP6, NFASC, ENTPD1, HSPB2, PLIN4, EPOR, OR2M7, LSP1, TMEM229B, HOPX
Column: pone.0157696.s004.xlsx-Supplemental_Table_2-Up-regulated_genes

Genes (25): ST3GAL1, OSM, ATP1A1, PTK2, PGR, RHOU, IL4R, DNER, FXYD3, XBP1, SLC29A2, CXCL13, DHCR24, S100P, BCL2A1, IL19, PTP4A2, SIRT1, STAT3, EPB41L4B, LYPD3, SIX1, TPD52L1, DDX23, ESR1
Column: pone.0157696.s002.xlsx-Table_Primer-Gene_name
Caption: Subsequently, cDNA samples were used as the template for PCR using the specific primers (**S1 Table**)  List of primers used in this study.(XLSX)  Click here for additional data file

Paper: PMC4909214
